Paper: PMC11843792
Gene lists read by software from the paper's tables and supplementary files (Rummagene). Names were converted to human gene symbols, whatever the organism studied; row order is not kept.

Column: sj-docx-1-jdr-10.1177_00220345241291528.docx-16-Genome-wide_statistically_significant_SNPs_in_previous_studies
Genes (47): ZNF804A LYZL2 MAMSTR OPA1 TMEM219 CHRNA3 SIRAL2 ALKAL2 PRUNE2 EFNA5 NPEPPS CRLF1 ITPKB PBX3 RBM5 ALK RHCG CA12 NEDD9 NEO1 AJAP1 ID4 RARB MTMR3 KCNH8 MC4R KCNJ3 WNT10A HAO1 FGF10 AAK1 P2RY2 ADCY3 SALL1 ALLC DMRTA1 BAHCC1 HDX CDH9 KCNJ2 SYT14 KPNA4 GRIN2B STAG1 KRTCAP2 AMY1C FOXL1

Column: sj-xlsx-1-jdr-10.1177_00220345241291528.xlsx-Suppl_Data_Table_4-Supplementary_Data_Table_4_Annotation_of_genes_in_loci_that_emerged_as_genome-wide_significant
Genes (25): CALM3 ARHGAP35 INAFM1 PNMA8C GNG8 BBC3 ZNF703 TMEM160 PPP5C ZC3H4 NPAS1 STRN4 KCNU1 PNMA8B C5AR1 FKRP PNMA8A CCDC8 AP2S1 PTGIR CCDC9 HIF3A SAE1 ERLIN2 DACT3
